Paper: PMC12137841
Source: Rummagene, which extracts columns of genes from supplementary tables. Genes are given as human symbols even where the study used another organism, and not in the table's order.

Column: 12672_2025_2459_MOESM3_ESM.xlsx-Table_S1-Unnamed_1
Genes (802): ABTB1, AHR, AIRE, AMBRA1, AMFR, AMPH, ANAPC1, ANAPC10, ANAPC11, ANAPC13, ANAPC2, ANAPC4, ANAPC5, ANAPC7, ANKIB1, ANKRD13A, ANKRD13B, ANKRD13D, AP1G2, AREL1, ARIH1, ARIH2, ARNT, ASB1, ASB11, ASB12, ASB15, ASB2, ASB4, ASB6, ASB7, ASB8, ASB9, ATG10, ATG12, ATG16L1, ATG3, ATXN3, ATXN3L, AUP1, AURKA, BAG1, BAG6, BAP1, BARD1, BCL6B, BFAR, BIN1, BIRC2, BIRC3, BIRC6, BIRC7, BRAP, BRCA1, BRCC3, BRSK2, BRWD1, BTBD9, BTRC, CADPS2, CBL, CBLB, CBLC, CBLL1, CBLL2, CBX4, CCNB1IP1, CCNF, CD2AP, CDC16, CDC20, CDC23, CDC26, CDC27, CDC34, CDCA3, CHFR, CIAO1, CISH, CNOT4, COMMD3-BMI1, COP1, COPS5, COPS6, CORO7, CRBN, CREBBP, CSTF1, CUEDC2, CUL1, CUL2, CUL3, CUL4A, CUL4B, CUL5, CUL7, CUL9, CYLD, DCAF1, DCAF10, DCAF11, DCAF12, DCAF13, DCAF15, DCAF16, DCAF17, DCAF4, DCAF5, DCAF6, DCAF7, DCUN1D1, DCUN1D2, DCUN1D3, DCUN1D5, DDB1, DDB2, DNAJB2, DNAJC2, DTL, DTX1, DTX2, DTX3, DTX3L, DTX4, DZIP3, E4F1, EED, EIF3F, EIF3H, ELOB, ELOC, EP300, EPN1, EPN2, EPN3, EPS15, EPS15L1, ERCC6, ERCC8, ESR1, FAAP20, FAF1, FAF2, FAN1, FANCD2, FANCL, FBH1, FBXL12, FBXL14, FBXL15, FBXL17, FBXL19, FBXL2, FBXL20, FBXL3, FBXL4, FBXL5, FBXL6, FBXL7, FBXO10, FBXO11, FBXO15, FBXO17, FBXO2, FBXO22, FBXO25, FBXO27, FBXO28, FBXO3, FBXO30, FBXO31, FBXO32, FBXO33, FBXO4, FBXO40, FBXO42, FBXO44, FBXO45, FBXO6, FBXO7, FBXO8, FBXO9, FBXW10, FBXW11, FBXW2, FBXW4, FBXW5, FBXW7, FBXW8, FEM1B, FUS, FXN, FZR1, G2E3, GABARAP, GABARAPL1, GAN, GCH1, GGA1, GGA2, GGA3, GNB2, GPR75-ASB3, GRWD1, HACE1, HDAC4, HDAC6, HECTD1, HECTD2, HECTD3, HECTD4, HECW1, HECW2, HERC1, HERC2, HERC3, HERC4, HERC5, HERC6, HERPUD1, HGS, HLTF, HOXB4, HUWE1, IFIH1, IKBKG, ING1, ING4, INPPL1, IRF2BP1, IRF2BPL, ISG15, ITCH, JOSD1, JOSD2, KAT2B, KATNB1, KBTBD13, KBTBD7, KCMF1, KCTD11, KCTD13, KCTD21, KCTD5, KCTD6, KCTD7, KDM2B, KEAP1, KLHL10, KLHL11, KLHL12, KLHL13, KLHL17, KLHL2, KLHL20, KLHL21, KLHL22, KLHL3, KLHL40, KLHL41, KLHL42, KLHL7, KLHL8, KLHL9, KMT2A, KMT2B, LATS1, LATS2, LCK, LNX1, LRR1, LRRC41, LRSAM1, LTN1, MALT1, MAP1LC3A, MAP1LC3B, MAP1LC3C, MAP2K5, MAP3K1, MAP3K2, MAP3K3, MAP3K5, MARCHF1, MARCHF10, MARCHF11, MARCHF2, MARCHF3, MARCHF4, MARCHF5, MARCHF6, MARCHF7, MARCHF8, MARCHF9, MARK1, MARK2, MARK3, MARK4, MDM2, MDM4, MED8, MGRN1, MIB1, MIB2, MID1, MID2, MIDN, MINDY1, MINDY2, MINDY3, MINDY4, MKRN1, MNAT1, MPND, MSL2, MUL1, MYCBP2, MYLIP, MYSM1, N4BP2, NACC1, NAE1, NBR1, NCF4, NCK2, NEDD4, NEDD4L, NEDD8, NEURL1B, NEURL2, NFX1, NHLRC1, NLE1, NOD1, NOD2, NOSIP, NPLOC4, NSFL1C, NSMCE1, NSMCE2, NUB1, NUP43, OASL, OPTN, OSTM1, OTUB1, OTUB2, OTUD1, OTUD3, OTUD4, OTUD5, OTUD6A, OTUD6B, OTUD7A, OTUD7B, PAFAH1B1, PARD6A, PARD6B, PARD6G, PARP11, PCGF1, PCGF2, PCGF3, PCGF5, PCGF6, PDLIM2, PDZRN3, PELI1, PELI2, PELI3, PEX10, PEX12, PEX2, PHIP, PHRF1, PIAS1, PIAS2, PIAS3, PIAS4, PJA1, PJA2, PLAA, PML, POC1B, POLH, POLK, PPARA, PPARG, PPIL2, PPP2CA, PRKCI, PRKN, PRPF19, PSEN1, PSEN2, PSMD14, PSMD4, PSMD7, PWP1, RAB40C, RACK1, RAD18, RAD23A, RAD23B, RAG1, RANBP2, RASD2, RBBP4, RBBP5, RBBP6, RBBP7, RBCK1, RBX1, RC3H1, RC3H2, RCBTB1, RCHY1, REV1, RFFL, RFPL4A, RFWD3, RHBDD3, RHOBTB1, RHOBTB2, RHOBTB3, RICTOR, RIGI, RING1, RLIM, RNF10, RNF103, RNF11, RNF111, RNF113A, RNF113B, RNF114, RNF115, RNF121, RNF122, RNF123, RNF125, RNF126, RNF128, RNF13, RNF130, RNF133, RNF135, RNF138, RNF139, RNF14, RNF141, RNF144A, RNF144B, RNF146, RNF150, RNF152, RNF166, RNF167, RNF168, RNF170, RNF180, RNF181, RNF182, RNF185, RNF186, RNF187, RNF19A, RNF19B, RNF2, RNF20, RNF208, RNF213, RNF216, RNF217, RNF220, RNF24, RNF25, RNF26, RNF31, RNF34, RNF38, RNF4, RNF40, RNF41, RNF43, RNF5, RNF6, RNF7, RNF8, RNFT1, RPS27A, RWDD3, RYBP, SAE1, SART1, SDCBP, SENP1, SENP2, SENP3, SENP5, SENP6, SENP7, SENP8, SF3A1, SH3KBP1, SH3RF1, SH3RF3, SHARPIN, SHPRH, SIAH1, SIAH2, SIK1, SIK3, SKIC8, SKP2, SLX4, SMU1, SMURF1, SMURF2, SNRNP40, SOCS1, SOCS2, SOCS3, SOCS4, SOCS5, SOCS6, SOCS7, SPART, SPOP, SPRTN, SPSB1, SPSB2, SPSB4, SQSTM1, STAM, STAM2, STAMBP, STAMBPL1, STC1, STUB1, SUMO1, SUMO2, SUMO3, SUMO4, SYVN1, TAB2, TAB3, TAF1D, TAF5, TAX1BP1, TBL1X, TBL1XR1, TDRD3, TFG, TLE1, TLE2, TLE3, TMEM129, TMF1, TNFAIP1, TNFAIP3, TNIP1, TNIP2, TNIP3, TNK2, TOLLIP, TOM1, TOM1L1, TOPORS, TRAF2, TRAF3, TRAF3IP2, TRAF5, TRAF6, TRAF7, TRAIP, TRIM11, TRIM13, TRIM15, TRIM17, TRIM2, TRIM21, TRIM22, TRIM23, TRIM24, TRIM25, TRIM26, TRIM27, TRIM28, TRIM3, TRIM31, TRIM32, TRIM33, TRIM35, TRIM36, TRIM37, TRIM38, TRIM39, TRIM4, TRIM40, TRIM41, TRIM43, TRIM44, TRIM45, TRIM46, TRIM47, TRIM5, TRIM50, TRIM51, TRIM54, TRIM56, TRIM59, TRIM6, TRIM6-TRIM34, TRIM62, TRIM63, TRIM65, TRIM68, TRIM71, TRIM72, TRIM73, TRIM74, TRIM8, TRIM9, TRIP12, TRPC4AP, TSG101, TTC3, UBA1, UBA2, UBA3, UBA5, UBA6, UBA7, UBAC1, UBAC2, UBAP1, UBAP2, UBAP2L, UBASH3A, UBASH3B, UBD, UBE2A, UBE2B, UBE2C, UBE2D1, UBE2D2, UBE2D3, UBE2D4, UBE2E1, UBE2E2, UBE2E3, UBE2F, UBE2G1, UBE2G2, UBE2H, UBE2I, UBE2J1, UBE2J2, UBE2K, UBE2L3, UBE2L6, UBE2M, UBE2N, UBE2O, UBE2Q1, UBE2Q2, UBE2R2, UBE2S, UBE2T, UBE2U, UBE2V1, UBE2V2, UBE2W, UBE2Z, UBE3A, UBE3B, UBE3C, UBE3D, UBE4A, UBE4B, UBL4A, UBL7, UBLCP1, UBOX5, UBQLN1, UBQLN2, UBQLN3, UBQLN4, UBR1, UBR2, UBR4, UBR5, UBTD2, UBXN1, UBXN11, UBXN2A, UBXN4, UBXN6, UBXN7, UBXN8, UCHL1, UCHL3, UCHL5, UFC1, UFD1, UFL1, UFM1, UFSP1, UFSP2, UHRF1, UHRF2, UIMC1, USP1, USP10, USP11, USP12, USP13, USP14, USP15, USP16, USP17L2, USP17L5, USP18, USP19, USP2, USP20, USP21, USP22, USP24, USP25, USP26, USP27X, USP28, USP29, USP3, USP30, USP32, USP33, USP34, USP35, USP36, USP37, USP38, USP39, USP4, USP40, USP42, USP43, USP44, USP45, USP46, USP47, USP48, USP49, USP5, USP51, USP53, USP54, USP6, USP7, USP8, USP9X, USP9Y, USPL1, VCP, VCPIP1, VHL, VPS18, VPS36, VPS41, WDR12, WDR26, WDR48, WDR5, WDR53, WDR59, WDR5B, WDR76, WDR82, WDTC1, WRNIP1, WSB1, WSB2, WWP1, WWP2, XIAP, YOD1, ZBTB18, ZC3H12A, ZC3HC1, ZFAND5, ZFP91, ZMIZ1, ZMIZ2, ZNRF1, ZNRF2, ZNRF3, ZNRF4, ZRANB1, ZRANB3, ZSWIM2

Column: 12672_2025_2459_MOESM4_ESM.xlsx-Sheet1-Unnamed_1
Genes (74): AIRE, ANAPC13, ANAPC7, ANKIB1, ATG3, BRAP, CIAO1, CORO7, E4F1, EIF3H, FBXO25, FBXO30, FBXO31, FBXO4, FBXO40, FZR1, GCH1, GGA2, HERC5, JOSD1, KCTD7, KEAP1, KLHL17, LATS1, LATS2, LCK, LNX1, MAP3K5, MPND, NACC1, OSTM1, OTUB2, PCGF6, RAD23A, RAG1, RNF166, RNF167, RNF186, RPS27A, SENP6, SH3RF3, SOCS6, SPOP, STC1, SUMO2, TAB2, TAF5, TRAF3IP2, TRIM31, TRIM54, TRIM59, TRIM6, TRIM71, TRIM73, TRIM74, UBAC1, UBASH3A, UBE2D2, UBE2V1, UBL7, UBXN11, UCHL5, UFL1, UFSP1, USP12, USP20, USP27X, USP35, USP49, USP53, WDR53, WDR76, WDTC1, ZNRF3

Column: 12672_2025_2459_MOESM5_ESM.xlsx-Sheet1-Table_S3_Genes_in_turquoise_module_and_red_module
Genes (1545): AATF, ABHD12, ABHD2, ABL1, ABT1, ACACA, ACBD3, ACBD5, ACER2, ACLY, ACO2, ACTR2, ACYP2, ADAM17, ADAM9, ADCY3, ADCY7, ADI1, ADISSP, ADNP, ADNP2, ADPRS, AFDN, AFF1, AFF4, AFG3L2, AFTPH, AGO4, AHCTF1, AIDA, AIP, AIRIM, AKAP11, AKAP13, AKAP9, AKT1, ALG11, ALG12, ALKBH2, ALMS1, ALYREF, ANAPC1, ANAPC11, ANAPC15, ANKFY1, ANKIB1, ANKRD11, ANKRD12, ANKRD17, ANKRD26, ANKRD36, ANKRD36B, ANKRD39, ANKRD40, ANKRD52, ANKRD54, ANKS1A, AP1G1, AP3M1, APAF1, APC, APOM, APOOL, APRT, AQR, AREL1, ARFGEF1, ARFGEF2, ARHGAP21, ARHGAP32, ARHGAP35, ARHGAP5, ARHGEF11, ARID1A, ARID1B, ARID2, ARID4A, ARID4B, ARL16, ARL2, ARL2BP, ARL5B, ARNT, ARPC3, ASAP1, ASAP2, ASCC3, ASH1L, ASPSCR1, ASXL2, ATAD2, ATAD2B, ATAD3A, ATE1, ATF4, ATG2B, ATG9A, ATP11A, ATP1A1, ATP2A2, ATP5F1B, ATP5F1E, ATP5IF1, ATP5MC1, ATP5MC2, ATP5MC3, ATP5ME, ATP5MG, ATP5MK, ATP5PD, ATP5PF, ATP5PO, ATP6V0B, ATP9A, ATRAID, ATRX, ATXN1L, ATXN2L, AUP1, AURKAIP1, AVEN, B3GALT6, B3GALT9, B3GAT3, B3GNT2, B3GNT9, B4GALT2, BABAM2, BAD, BANF1, BAZ2A, BAZ2B, BBLN, BBS10, BBX, BCCIP, BCL9L, BCOR, BDP1, BECN1, BICRAL, BIRC6, BLOC1S1, BLTP1, BLTP2, BLTP3A, BLTP3B, BLVRA, BMPR2, BOD1L1, BOLA2B, BORA, BPTF, BRAT1, BRD1, BRD3, BRMS1, BRPF3, BRWD1, BTAF1, BTBD7, BUB1B, BYSL, C11orf68, C12orf57, C15orf61, C18orf21, C1orf122, C1orf159, C6orf136, CAMLG, CAMTA1, CAMTA2, CARM1, CASP8AP2, CBY1, CCDC134, CCDC137, CCDC142, CCDC167, CCDC186, CCDC47, CCDC59, CCDC85B, CCDC85C, CCDC93, CCM2, CCNB1IP1, CCNE2, CCNK, CCP110, CCS, CCT4, CCT7, CCT8, CDC40, CDC42BPB, CDC73, CDK12, CDK19, CDK2AP2, CDPF1, CEBPB, CEBPZ, CENPB, CENPM, CENPS, CENPX, CEP131, CEP192, CEP295, CEP350, CEP85, CEPT1, CERS2, CERS5, CERS6, CFAP298, CFAP68, CFAP97, CFDP1, CFL1, CHAMP1, CHCHD1, CHCHD2, CHCHD5, CHCHD6, CHD1, CHD2, CHD4, CHD6, CHD9, CHERP, CHLSN, CHM, CHUK, CIAO2B, CISD3, CKS2, CLASP1, CLCN3, CLCN7, CLDND2, CLIC1, CLINT1, CLNS1A, CLTC, CMC2, CMTR2, CNNM4, CNOT1, CNPY2, CNPY3, COA3, COA4, COG2, COG5, COG6, COMMD1, COMMD3, COMMD4, COMMD6, COMMD7, COMMD9, COPA, COPRS, COPZ1, COX14, COX16, COX17, COX19, COX4I1, COX5A, COX5B, COX6A1, COX7A2, COX7A2L, COX8A, COXFA4, CPEB4, CPSF2, CREBBP, CRELD2, CRYBG3, CSNK1A1, CSNK1G1, CSNK2B, CST3, CTBP1, CTDSP2, CTDSPL2, CTR9, CTTNBP2NL, CTU2, CUEDC2, CUL3, CUTA, CUTC, CWC15, CYP51A1, CZIB, DAD1, DAGLB, DAXX, DCAF12, DCAF17, DCAF7, DCTN1, DCXR, DDI2, DDIT3, DDRGK1, DDX21, DDX39B, DDX3X, DDX51, DDX56, DENND11, DENND2B, DENND4A, DENND4C, DGCR6L, DGUOK, DHX38, DICER1, DIDO1, DIMT1, DIP2A, DLG5, DMAC1, DMAP1, DMTF1, DMXL1, DNAJB14, DNAJC11, DNAJC14, DNAJC17, DNAJC4, DNAJC8, DNMT1, DNPH1, DNTTIP1, DOCK1, DOCK9, DOP1A, DPH1, DPH5, DPP8, DPY19L4, DPY30, DRAP1, DRG1, DSG2, DTD1, DTD2, DTNBP1, DUS1L, DUT, DXO, DYNC1H1, DYNC1I2, DYNC1LI2, DYNLRB1, DYNLT1, DYNLT2B, EBNA1BP2, EBPL, ECHS1, EDC4, EDEM3, EEF1A1, EEF1AKMT1, EEF1B2, EEF1E1, EEF2, EEFSEC, EFCAB14, EFR3A, EGLN1, EGLN2, EHBP1, EIF1, EIF2AK3, EIF2B3, EIF2B4, EIF3A, EIF3B, EIF3C, EIF3D, EIF3E, EIF3F, EIF3H, EIF3I, EIF3J, EIF3K, EIF3L, EIF3M, EIF4A1, EIF4B, EIF4EBP1, EIF4G2, EIF4G3, ELF1, EMC7, EMG1, EML4, EML5, EMSY, ENTPD4, ENTPD5, EP300, EP400, EPB41, EPC2, EPG5, EPN2, ERAL1, ERBIN, ERC1, ERCC4, ERCC5, ERGIC3, ERI2, ERI3, ERP29, ESCO2, ESS2, EVI5, EXOC5, EXOC7, EXOSC1, EXOSC5, EXOSC6, FAAP20, FAM162A, FAM177B, FAM219B, FAM53C, FAM89B, FAN1, FANCM, FARS2, FASTKD4, FAU, FBF1, FBH1, FBL, FBXL14, FBXL15, FBXL18, FBXO11, FBXO38, FBXW11, FBXW4, FCHO2, FGD4, FIBP, FIRRM, FKBP1A, FKBPL, FKTN, FNIP1, FOXJ3, FOXM1, FOXN2, FOXN3, FOXO3, FRA10AC1, FRG1, FRS2, FRYL, FUBP3, G3BP2, GALK2, GALT, GAR1, GARS1, GATAD2B, GBF1, GEMIN6, GET1, GFM2, GGCT, GIGYF2, GINS4, GIT2, GK5, GLYR1, GMCL1, GNB1L, GNPNAT1, GOLGA5, GOLGA7, GON4L, GPANK1, GPATCH11, GPATCH2L, GPATCH3, GPATCH8, GPR137, GPS1, GPSM2, GRHPR, GRPEL1, GSE1, GSTCD, GSTO1, GTF2A1, GTF2H5, GTF2I, GTF3A, GTF3C6, H1-10, H2AC20, H2AJ, H2AZ1, HACE1, HAUS1, HBP1, HCFC1, HCFC2, HDDC2, HEATR1, HEATR5B, HECTD1, HECTD4, HELZ, HERC1, HERC2, HEXA, HEXD, HGS, HIKESHI, HIPK1, HIPK3, HIRA, HIVEP1, HIVEP2, HLTF, HMG20A, HMGN3, HMGXB4, HNRNPA1, HNRNPA1L3, HOXA6, HP1BP3, HPF1, HPS3, HRAS, HSBP1, HSCB, HSPD1, HSPE1, HSPG2, IDH3A, IDS, IER3IP1, IFT25, IGF2R, IMP3, IMP4, INCENP, INPP5B, INTS11, INTS2, IPO7, IQGAP1, IREB2, ISY1, ITCH, ITGB1, ITGB3BP, ITPA, ITPR3, ITPRID2, ITPRIPL2, ITSN2, JMJD1C, JMJD7-PLA2G4B, JMJD8, KANSL1, KARS1, KAT5, KAT6A, KAT6B, KATNIP, KBTBD4, KDM1B, KDM3A, KDM3B, KDM5A, KDM5B, KDM6A, KDM7A, KHNYN, KIAA0586, KIAA1671, KIAA2013, KIDINS220, KIF14, KIF16B, KIF1B, KIF21A, KIF5B, KLF11, KLF13, KLF3, KLHDC2, KLHDC3, KLHL11, KLHL20, KLHL28, KMT2B, KMT2C, KMT2D, KMT2E, KNL1, KPNA6, KRABD5, KTI12, L2HGDH, LAMTOR1, LAMTOR5, LATS1, LCOR, LDHB, LEMD3, LENG8, LHFPL5, LHX4, LIG4, LLPH, LMTK2, LONP2, LPCAT3, LPP, LRBA, LRCH1, LRCH4, LRRC45, LRRC61, LRRC8E, LSM10, LSM2, LSM5, LSM6, LTN1, LY6G5B, LYAR, LYPLA2, LYRM4, LYSMD3, LZTR1, M6PR, MACF1, MAD2L2, MAGI3, MAGOH, MAGOHB, MALSU1, MAN1A2, MAN2A2, MAN2C1, MANBAL, MANEA, MAP3K3, MAP3K9, MAP4K5, MAPK1, MAT2A, MAU2, MAZ, MBD6, MBTD1, MCM2, MCM3AP, MCM9, MCRIP1, MDN1, MEA1, MED1, MED12, MED13, MED13L, MED14, MED19, MED23, MED8, MEF2A, METTL1, METTL23, METTL5, MFAP3, MFSD2B, MFSD6, MGA, MGMT, MGST2, MIB1, MICAL3, MIDEAS, MIGA1, MIIP, MINDY2, MINDY4, MIS18BP1, MKLN1, MLF2, MLLT10, MMAB, MMS22L, MON1B, MON2, MOSPD2, MPHOSPH9, MPLKIP, MRPL11, MRPL12, MRPL14, MRPL16, MRPL17, MRPL18, MRPL2, MRPL20, MRPL21, MRPL23, MRPL27, MRPL30, MRPL32, MRPL33, MRPL37, MRPL40, MRPL43, MRPL45, MRPL48, MRPL51, MRPL57, MRPS12, MRPS15, MRPS17, MRPS18B, MRPS21, MRPS26, MRPS5, MRPS6, MRTFB, MRTO4, MSRB2, MTBP, MTF1, MTG1, MTLN, MTOR, MTR, MTRFR, MTUS1, MYL12B, MYL6, MYL6B, MYO18A, MYO5B, MYO9A, MYOF, MYSM1, MZT2A, MZT2B, N4BP2, NAA10, NAA25, NAB1, NABP2, NACA, NAGLU, NAP1L1, NARF, NAT9, NBEAL1, NBPF10, NBPF12, NBPF15, NBPF9, NCAPG2, NCAPH2, NCKAP1, NCOA1, NCOA2, NCOA3, NCOA4, NCOA6, NDUFA12, NDUFA6, NDUFA9, NDUFAF4, NDUFAF5, NDUFAF8, NDUFB3, NDUFB4, NDUFB8, NDUFC1, NDUFC2, NDUFS3, NDUFS5, NDUFS8, NDUFV1, NDUFV3, NELFE, NEMF, NFAT5, NFATC3, NFKBIL1, NGRN, NHEJ1, NICOL1, NIFK, NIPA1, NIPA2, NLE1, NME1, NOC4L, NOD1, NOL7, NOMO2, NOMO3, NOP10, NOP16, NOP53, NOP56, NOP9, NOPCHAP1, NOTCH2, NPEPL1, NPIPA1, NPIPB3, NPIPB4, NPM3, NRIP1, NRM, NSD1, NSFL1C, NT5C, NT5C2, NUDC, NUDT2, NUMA1, NUP153, NUP160, NUP205, NUP98, NUTF2, NXT1, OCLN, OGFOD3, OPHN1, ORAI3, OSBPL8, OST4, OTUB1, OXA1L, OXLD1, OXR1, PA2G4, PABPC1, PABPC4, PAF1, PAN2, PANK3, PAPOLG, PAQR3, PARG, PARK7, PATL1, PAXIP1, PCBP1, PCBP2, PCDHGA9, PCDHGC3, PCF11, PCGF1, PCLAF, PCM1, PCNX1, PCSK7, PCYOX1, PCYT2, PDCD2L, PDCD5, PDCL3, PDIA6, PDPK1, PDZD8, PEAK1, PEBP1, PEF1, PES1, PEX1, PEX14, PEX16, PFDN4, PFDN6, PHAF1, PHB2, PHF2, PHF3, PHF8, PI4KA, PIAS3, PIGBOS1, PIGO, PIK3C2A, PIKFYVE, PINX1, PIP4K2C, PIP5K1A, PITPNM3, PJA2, PKD1, PKN2, PLAGL2, PLEKHM3, PMM2, PMS2, POLA2, POLD2, POLE4, POLG, POLK, POLL, POLR1C, POLR1D, POLR1E, POLR1G, POLR1H, POLR2A, POLR2B, POLR2F, POLR2G, POLR2L, POLR3GL, POM121, POMP, POP5, PPARA, PPCDC, PPIA, PPIH, PPIP5K2, PPP1CA, PPP1R12A, PPP1R14B, PPP1R15B, PPP2R5D, PPTC7, PRDM2, PRDX5, PRKAR1B, PRKDC, PRKRA, PRMT5, PROSER3, PRPF19, PRPF40B, PRR12, PRR13, PRR14L, PRR5, PRRC1, PRRC2B, PRRC2C, PSD3, PSMA1, PSMA4, PSMA5, PSMA7, PSMB1, PSMB2, PSMB3, PSMC3, PSMC4, PSMC5, PSMD13, PSMD8, PSMF1, PSMG1, PSMG2, PSMG3, PSMG4, PTAR1, PTDSS2, PTPN11, PTPRS, PTRH2, PTRHD1, PUS1, PUS7L, PUSL1, PXMP2, PYCARD, PYM1, QSER1, RAB11FIP1, RAB11FIP2, RAB23, RAB3D, RAB3GAP2, RAB43, RAB5C, RAB8A, RABAC1, RABEP1, RABGGTB, RACK1, RAD21, RAF1, RAI1, RALBP1, RALGAPA1, RALGAPB, RALY, RAN, RANBP1, RANBP10, RANBP2, RANBP9, RAPGEF2, RAPH1, RASA1, RASAL2, RAVER1, RB1, RBBP4, RBFOX2, RBL2, RBM12B, RBM25, RBX1, RC3H2, RCE1, RCN1, RECQL, REL, REST, REV1, REV3L, RFFL, RFNG, RFWD3, RGP1, RHBDD3, RHOC, RIF1, RINT1, RLF, RNASEH2C, RNF111, RNF123, RNF169, RNF181, RNF38, RNF40, RNMT, RO60, ROCK1, ROCK2, ROMO1, RP9, RPA3, RPF2, RPL10, RPL10A, RPL11, RPL12, RPL13, RPL13A, RPL18, RPL18A, RPL19, RPL21, RPL22, RPL22L1, RPL23, RPL23A, RPL24, RPL26, RPL27, RPL27A, RPL28, RPL3, RPL30, RPL31, RPL34, RPL35, RPL36, RPL37, RPL37A, RPL38, RPL39, RPL4, RPL41, RPL5, RPL6, RPL7, RPL7A, RPL8, RPL9, RPLP0, RPLP1, RPLP2, RPP30, RPP40, RPRD2, RPS10, RPS11, RPS12, RPS13, RPS14, RPS15, RPS15A, RPS16, RPS18, RPS19, RPS19BP1, RPS2, RPS20, RPS21, RPS23, RPS24, RPS25, RPS26, RPS27, RPS27A, RPS27L, RPS28, RPS29, RPS3, RPS3A, RPS4X, RPS5, RPS6, RPS6KA3, RPS7, RPS8, RPS9, RPUSD2, RRP1, RRP36, RRP8, RSBN1, RSF1, RSL1D1, RSL24D1, RTL6, RUBCN, RUSF1, RWDD1, S100A13, SAAL1, SAC3D1, SAP18, SARS1, SART1, SASH1, SASS6, SBF1, SBF2, SBNO1, SCAF11, SCAF8, SCAPER, SCRN2, SCYL2, SDE2, SDF2, SDF2L1, SDHAF2, SDHB, SEC23A, SEC23IP, SEC24A, SEC24B, SEC24C, SEC61G, SECISBP2L, SEL1L, SELENOW, SERF2, SERGEF, SERINC1, SERINC5, SETD1B, SETD7, SETDB1, SETX, SF3B1, SF3B5, SF3B6, SFXN4, SHPRH, SIN3A, SINHCAF, SIRT1, SKI, SKIC3, SLC24A1, SLC25A1, SLC25A10, SLC25A22, SLC25A24, SLC25A3, SLC25A39, SLC25A6, SLC2A4RG, SLC35B1, SLC35E2B, SLC4A2, SLC61A1, SLC66A1, SLC71A1, SLK, SLX4, SLX9, SMAP1, SMARCAD1, SMARCC2, SMC2, SMC4, SMC5, SMCHD1, SMCR8, SMDT1, SMG1, SMG6, SMG8, SMIM10L1, SMIM19, SMIM26, SMIM29, SMUG1, SMYD5, SNAP23, SNF8, SNRNP200, SNRNP35, SNRPA, SNRPB, SNRPB2, SNRPC, SNRPD1, SNRPF, SNRPG, SNU13, SNX13, SNX27, SOCS5, SOCS7, SOD1, SOS1, SOS2, SP1, SP3, SPAG9, SPEN, SPG11, SPIN1, SPOPL, SPTBN1, SPTY2D1, SRCAP, SRGAP2B, SRM, SRP14, SRRM2, SSH1, SSR4, SSU72, STAG1, STAM2, STIL, STK24, STK32C, STRN, STX5, SUMO1, SUMO2, SUN2, SUPV3L1, SUSD6, SUZ12, SVBP, SYNC, SYNE2, SYNGAP1, SYNJ1, SYTL4, SZT2, TAB2, TAF1, TAF1D, TAF2, TAF4, TAF6, TALDO1, TANC1, TAOK1, TARBP2, TASOR2, TBC1D12, TBC1D14, TBC1D2B, TBC1D7, TBC1D8B, TCF12, TCF20, TCP11L2, TDG, TEAD1, TEAD4, TECPR2, TEP1, TET2, TET3, TEX2, TFIP11, THAP3, THAP7, THTPA, TIMM10, TIMM23, TIMM50, TJP1, TJP2, TMED8, TMEM126A, TMEM131, TMEM14B, TMEM14C, TMEM184C, TMEM208, TMEM222, TMEM223, TMEM234, TMEM256, TMEM258, TMEM39B, TMEM86B, TMSB10, TNKS, TNKS2, TNPO1, TNRC18, TNRC6A, TNRC6B, TOB2, TOGARAM1, TOMM20, TOMM22, TOMM40, TOMM7, TOP1, TOP1MT, TOR1AIP1, TP53BP1, TP53BP2, TP53I13, TPR, TPRA1, TPRKB, TPT1, TRAPPC10, TRAPPC2L, TRAPPC6B, TRAPPC8, TRIAP1, TRIM33, TRIM37, TRIP11, TRMT112, TRMT2A, TRMT61B, TRNAU1AP, TRPM7, TRPT1, TRRAP, TRUB1, TSEN54, TSLIG1, TSSC4, TSSK4, TSTD2, TTBK2, TTF2, TUBA1B, TUBGCP4, TUT1, TUT4, TWF1, TXN2, TXNDC12, TXNL1, TXNL4A, TXNRD2, UBA52, UBALD2, UBE2D4, UBE2E1, UBE2J2, UBE2L3, UBE3C, UBE4A, UBL7, UBN1, UBR1, UBR3, UBR4, UBR5, UBXN1, UBXN4, UCHL3, UPF2, UQCC2, UQCC3, UQCC6, UQCR10, UQCRH, UQCRHL, URB1, URB2, UROD, USO1, USP22, USP24, USP32, USP34, USP37, USP46, USP47, USP49, USP5, USP53, USP54, USP6NL, USP8, UTP20, VAMP8, VEGFB, VGLL4, VKORC1, VPS13A, VPS13B, VPS13D, VPS33B, VPS4A, VPS50, VPS52, VRK2, VWA8, WAPL, WASHC1, WASHC3, WASHC4, WDFY3, WDR11, WDR26, WDR37, WDR44, WDR46, WDR7, WDR73, WDR74, WIPF2, WRN, XPC, YARS2, YBEY, YBX1, YDJC, YIF1A, YIPF3, YLPM1, YME1L1, YPEL3, YTHDC2, YY1AP1, ZBED4, ZBTB1, ZBTB21, ZBTB39, ZBTB40, ZBTB41, ZBTB48, ZC3H13, ZC3H7B, ZCCHC14, ZFAND2A, ZFC3H1, ZFP36L2, ZFP91, ZFYVE16, ZFYVE19, ZFYVE21, ZGLP1, ZKSCAN1, ZMAT5, ZMIZ1, ZMYM1, ZMYND11, ZNF106, ZNF140, ZNF217, ZNF236, ZNF292, ZNF318, ZNF32, ZNF337, ZNF358, ZNF37A, ZNF384, ZNF407, ZNF41, ZNF460, ZNF484, ZNF510, ZNF511, ZNF518A, ZNF581, ZNF587, ZNF592, ZNF609, ZNF644, ZNF646, ZNF687, ZNF699, ZNF710, ZNF770, ZNF800, ZNF805, ZNF81, ZNHIT2, ZNRD2, ZRANB1, ZRSR2, ZSCAN29, ZSWIM4, ZSWIM8, ZYG11B, ZZEF1

Column: 12672_2025_2459_MOESM6_ESM.xlsx-Uni_cox-gene_name
Genes (53): ANAPC5, ANKRD13A, AP1G2, ASB1, BRAP, CD2AP, CDC16, DTX1, FBXL19, FBXL6, FBXO25, FBXO4, FZR1, GGA2, HGS, INPPL1, KBTBD13, KEAP1, KLHL17, KLHL22, LATS1, LCK, MIB2, MYSM1, NOD1, OTUB2, PCGF2, PHRF1, PSEN2, RNF130, SH3RF3, SOCS1, SOCS5, SPOP, TAF1D, TRAF3IP2, TRIM25, TRIM32, TRIM74, UBAC1, UBASH3A, UBTD2, UBXN11, USP12, USP21, USP22, USP30, USP42, USP43, USP45, WDTC1, WSB1, ZNRF1
